Source: Rummagene, which extracts columns of genes from supplementary tables. Genes are given as human symbols even where the study used another organism, and not in the table's order.

Genes (11): C12orf57, C2, C3, C4A, C5, C6, C7, C9, PLAC8, PSMD1, SUPT20H
Column: ja4c09621_si_001.pdf-15-Atom

Genes (9): C2, C3, C4A, C5, C6, C7, C9, HMX1, PSMD1
Column: ja4c09621_si_001.pdf-16-Atom

Genes (10): C12orf57, C2, C3, C4A, C5, C6, C7, C9, PLAC8, SUPT20H
Column: ja4c09621_si_001.pdf-19-C1

Genes (5): C12orf57, C2, C3, C4A, C9
Column: ja4c09621_si_001.pdf-20-Atom

Genes (9): C12orf57, C3, C4A, C5, C6, C7, C9, PLAC8, SUPT20H
Column: ja4c09621_si_001.pdf-22-Atom_1

Genes (12): C12orf57, C2, C3, C4A, C5, C6, C7, HM13, HMX1, HSPB8, PSMD1, SUPT20H
Column: ja4c09621_si_001.pdf-22-Atom_2

Genes (11): C12orf57, C2, C3, C4A, C5, C6, C7, C9, NUCLEOLIN, PLAC8, SUPT20H
Column: ja4c09621_si_001.pdf-34-C1

Genes (10): BBS9, C12orf57, C2, C4A, C5, C6, C7, C9, PLAC8, SUPT20H
Column: ja4c09621_si_001.pdf-36-C3

Genes (11): BBS9, C12orf57, C2, C3, C4A, C5, C6, C7, C9, PLAC8, SUPT20H
Column: ja4c09621_si_001.pdf-36-C2

Genes (9): C12orf57, C2, C3, C4A, C5, C6, C7, C9, SUPT20H
Column: ja4c09621_si_001.pdf-39-A

Paper: PMC11528444
